Paper: PMC5625030
Gene lists read by software from the paper's tables and supplementary files (Rummagene). Names were converted to human gene symbols, whatever the organism studied; row order is not kept.

Column: fimmu-08-01199.nxml--Gene_symbol
Caption: pathogens (40). Similarly, we found several interferon-induced proteins with tetratricopeptide repeats (IFITs, Supplementary File **1**)  Differentially expressed chemokines and cytokines in lung endothelial cells stimulated with IFN-γ in the presence or absence of dexamethasoneCXCL16CXCL14CXCL12CXCL11CXCL10CXCL9CXCL5CXCL1CCL27aCCL22CCL20CCL17CCL12CCL11CCL9CCL8CCL7CCL6CCL5CCL4CCL3CCL2IL-34IL-33IL-27IL-18IL-15IL-10IL-7IL-6IL-1αIL-1βTNFTNFSF18TNFSF15TNFSF13bTNFSF11TNFSF8
Genes (31): CXCL12, TNFSF11, CXCL11, TNF, CCL4, IL18, CXCL10, TNFSF8, CXCL1, CCL3, CCL20, CCL8, IL15, IL27, IL1B, CCL2, CXCL5, IL10, CCL17, TNFSF18, CXCL9, CXCL14, CCL7, CCL5, IL34, CXCL16, TNFSF15, IL7, IL6, CCL22, CCL11
